Gene lists read by software from the paper's tables and supplementary files (Rummagene). Names were converted to human gene symbols, whatever the organism studied; row order is not kept.

Genes (138): PCYT1A MCM2 TRIP13 AUNIP GPN1 HJURP RAD51AP1 ZNF639 AP2M1 DVL3 FANCI PSMD12 GMPS SGO1 MCM4 OPA1 MFN1 DHX36 CTSV FBXO45 ALG3 TTK TUBA1C BUB1B CKAP2L NDC1 SACK1D RAD51 NEK2 GFM1 CDC6 DIAPH3 NUP155 TPX2 KIF11 MCM6 SPATA6L DEPDC1 MYBL2 LSG1 NCAPH ANLN CCNA2 HMCES CIP2A KIF2C KIFC1 PSMD11 RACGAP1 FOXM1 RAD54L TBCCD1 CDCA8 TOP2A CHAF1B PRR11 FYTTD1 ECE2 NCAPG EIF4G1 FXR1 CDC45 RFC4 STIL EXO1 WDHD1 ESPL1 WDR76 ATP13A3 RSRC1 PRC1 EIF2B5 CENPO KPNA2 SLC2A1 YEATS2 SHCBP1 MRPL3 RAB7A DCUN1D1 PARL ECT2 SKA1 SGO2 NAA50 PIK3CA MELK CENPI KIF23 CDC20 SPC24 DDIAS CCNB1 PLK1 NDC80 CDCA5 KIF4A CLSPN MAD2L1 LRRC42 DNAJB11 KPNA1 ERCC6L TOPBP1 BRIP1 TMEM41A FAAP24 PDCD10 DTL KPNA4 BRCA1 ORC1 ISY1 CEP55 NCAPG2 SPC25 HLTF SENP2 DLGAP5 ACTL6A COPB2 CCNB2 PIGX SENP5 WDR53 ABCF3 PAK2 CENPA BUB1 MCM10 TICRR NCBP2 MTFR2 TUBA1B UMPS MRPL47 GTSE1 RPL39L
Column: Table2.DOCX-0-Correlated_Gene
Caption: Click here for additional data file

Paper: PMC9214243
